Paper: PMC11800637
Gene lists read by software from the paper's tables and supplementary files (Rummagene). Names were converted to human gene symbols, whatever the organism studied; row order is not kept.

Column: 13046_2025_3282_MOESM2_ESM.xlsx-Up-gene_name
Genes (262): C13orf46, PDK4, IRAK2, MDFI, PLAT, FYB1, LIF, OLFML3, TIGD4, FRMPD1, LAMA3, STAT4, KRT6B, RASA3, TGM2, LGR6, TUBB2B, HPCAL4, ECM2, NOX5, AADACL3, PPP1R14C, GDF15, UCHL1, CNTNAP3C, MMP28, PKP1, ADGRE1, HES7, AKR1C2, NLRP1, EGFL7, GALNT12, MEIS3, C5orf46, SPRR1B, ITGA2, TCN1, SLCO2A1, PANX2, H3C11, PALMD, LAMB3, TMEM238L, SRPX, CAPN14, ASCL5, PLA2G2F, AMIGO2, ANK1, WNT11, PLGLB1, COL13A1, ZBED2, ROS1, HBQ1, DHRS9, FOXI3, MYZAP, MMP2, C1orf226, GFPT2, MYH15, PCOLCE2, PALD1, ZNF541, IGFN1, IL33R, SLC43A1, NPW, GPAT2, GADD45A, WFDC2, CCL20, TACR1, AKR1B1, KRT75, KCNG1, SHANK3, HRNR, MATN3, DMRT1, EFCC1, OBP2B, ACOX2, CXCL1, P2RX6, GAD1, SYTL5, GCOM1, TEKT3, LARP6, CXCL8, TNFRSF21, ACSBG1, BMP6, INHBE, SH2D2A, NPIPB8, KCNJ4, SLC37A2, BTBD19, LTBP2, GPAT3, KLK7, TNF, KRT6A, KRTAP2-4, RAB3B, SHC2, NETO2, TNFRSF11B, HYAL4, PAQR5, KLK1, HOXB9, ACOXL, BCL6B, DAPP1, FOXF2, GREM1, ADCYAP1, TOX2, GLB1L2, PLIN2, KIAA1755, TGFBI, P2RX7, CPNE7, HBEGF, LPO, PRSS1, MAOA, LCN2, ANGPTL4, JAG1, ASIP, DKK1, KRT83, BOLA2B, NOS3, AZIN2, GIPC3, CSF1, SPRY2, EHD3, PRTFDC1, KLF4, TSLP, CCNA1, LCK, ART3, HKDC1, SLC1A7, FHL2, SLAMF7, DUSP9, SERPINE2, IL6, SYNE3, CLGN, PLIN4, PLA2G4E, ST6GALNAC3, WIPF1, DUSP6, CST7, SUMO4, AKR1C3, ROBO3, SMOX, RFLNB, AKR1C1, SORBS1, UPP1, P3H3, FFAR4, MILR1, ABCA10, ARL14, GAREM2, ROBO4, FNDC8, GCNT3, RHBDL3, FHL1, NECAB2, KCNK13, CCDC63, SLC47A1, KPNA7, SYT14, DNASE1L3, GLP1R, DEFB1, ETV5, XDH, GUCA1B, ARL14EPL, MAP1B, ADCY4, ATP2B4, FAM25C, BGN, MRAP, PNLIPRP3, PCED1B, PRRT4, GLP2R, NMNAT2, ARK2C, LRRC31, PLEKHG1, S100P, TMEM255B, RELN, KLHDC7B, RASL11B, ST8SIA6, FHIT, EVI2B, RGS16, MYCL, REN, NOG, ALDH3A1, HTRA1, LGALS7B, ABO, CIMIP2C, FGF21, LGALS7, KLF15, PCDH8, FOXB1, PTPRH, SMOC1, PGF, AREG, CYP1A1, EPGN, SCEL, ACSM6, CAMKV, HMX3, PGLYRP3, PGBD5, SERPINB7, DMBT1, FOSL1, SERPINE1, LRAT, KRTAP5-1, FGFRL1, PRPH, EREG, WNT8B, SLC45A1, MMP1, NRIP3, SP8, CDKN1A

Column: 13046_2025_3282_MOESM5_ESM.xlsx-ss-A-Description
Genes (734): LRPPRC, HMMR, MCCC1, ZBTB21, RTCB, KRT17, U2AF1, PIP, PHC2, USP5, CAVIN1, RPS3A, CSDE1, SARS1, ZFP91, PCLO, RPL26, POLRMT, DHX57, S100A9, CPSF7, SEPTIN7, TALDO1, LARS1, PDLIM5, AZGP1, RAVER1, NPRL3, XRCC1, CSE1L, ATP5F1A, ZNF638, RPL7, DDX41, THRAP3, MAP7D3, DDX39B, NXF1, PRPF19, PATJ, FTSJ3, NOP56, KPRP, CLMN, DPYSL2, MRPS22, PTCD3, SERPINB3, CCT8, RING1, RPL23, YWHAZ, KPLCE, KRT14, RPL5, ZNF316, PRDX1, EML3, PC, DAXX, FBXL6, DIMT1, IMPDH2, LARP1B, NPM1, RPL10, RPL8, PKP1, ZC3HAV1, TMPO, CC2D1A, SSB, HNRNPUL2, KRT80, TCP1, ALB, PHC3, H4C1, PES1, MELK, S100A7, SLTM, SEPTIN2, UTP14A, PKM, CBX6, EIF2AK2, THAP12, XRCC6, STRAP, ECT2, PYGB, DDB1, PGM1, PRSS1, HNRNPU, RMP64, SART3, EIF2S3, NONO, YTHDC2, FLG2, EFTUD2, UTP3, RPL4, NAT10, DHX37, ELOA, CKAP2, PPAN, TYK2, DDX50, ZBTB11, LRRC47, SP110, EPB41L1, DSC1, ACTB, ARG1, CANX, SEPTIN11, CTTN, CAPN2, STIP1, H2BW2, RPL6, LDHB, THAP4, NKRF, FXR1, KIF1C, FAF1, RPSA2, KRT16, STT3B, GRSF1, H1-5, ALDOA, NUFIP1, RDX, APOBEC3B, GRWD1, PHLDB3, RRP1, PAK4, DSG1, SENP5, MUS81, AIFM1, KRT77, RBM15, SEC24C, HSPA8, ATP6V1B1, GSN, SF3B2, UGT1A8, AP1B1, TARS1, PLK1, NOL9, CLTC, CCT4, ACOT9, MYBBP1A, ZNF574, KRT5, PCNA, MCM6, SSRP1, MATR3, VCP, GNL3, CSNK1A1, HP1BP3, YBX1, RRP12, RPL24, SRSF5, PCK2, HSD17B4, HJURP, CORO1B, SART1, IGF2BP1, PCMT1, EPB41L4B, ZNF787, CD44, ACTN1, ANXA8, CKAP2L, USP10, ACTR2, MTUS1, CS, ACTN4, PHF6, COPA, SNRPB, AP3B1, CCDC59, HSPD1, RPL10A, LMNA, HADHB, LYZ, DHX15, RFC1, HBZ, ZNF398, SLC25A5, TDRD3, OAT, RPL7A, DNAJC10, NHSL3, SUGP2, EIF4A3, ZSCAN25, SYNCRIP, VPS35, RPL13, CUL4A, RPL36A, RBM19, HSP90AA1, KRI1, PRPF31, LIG3, SRPK2, RSBN1, TGM3, CDC5L, LAS1L, IMP4, HID1, SEPTIN6, HSP90AB1, OLA1, TUBA1B, CCDC137, PSMD2, DDX1, KRT19, WDR46, MAP7, ACO2, PKN2, ACE, DDX28, U2AF2, YTHDC1, KRT7, ACSL3, CRBN, GNL2, ZNF526, HNRNPM, LDHA, RPS4X, PAK1IP1, PSMC4, HNRNPH3, KHDRBS1, SPATS2, MDH2, RPS27A, PLOD1, COPB2, NOP2, DHX36, CCT7, FBL, CAPN1, ALYREF, CAND1, EIF4G2, EIF4A1, PFKP, P4HB, IDH2, TUBG1, EBNA1BP2, RPL3, APEX1, ZFR, EPRS1, RPS2, UPF1, CPNE7, NLRP2, ABCE1, PWP1, USP43, PHGDH, MYH9, INO80B, AFG3L2, ATXN2L, SET, KRT73, DHX9, MAP7D1, CNN3, CEP78, ACOX1, CTPS1, PURA, RRP7A, WDR6, RPL27A, CCAR2, PABPC4, FXR2, MRPL3, SURF6, RPN1, EEF1A1, UBA1, PABPN1, RPS3, SPRR2G, RCL1, RBM39, PSMC5, TUFM, FKBP8, EEF2, ILF2, ATP2A2, PPP1R13L, XRCC5, CALML5, RBM6, PDIA4, CD82, TOP3B, PGK1, PFKL, FH, HNRNPUL1, EPB41L5, TPI1, PRC1, EXOSC10, POP1, KRT8, BCLAF1, PNPLA6, TEX10, SQOR, TRIM28, ANXA5, FLII, CHD4, MRPL4, RBM14, AKR1B1, LSM14B, DNM2, DDX17, RARS1, CCT2, YBX3, USP39, DCAF13, FAM227A, AHCY, IGFBP3, MCM7, KRT6B, SEPTIN10, SRRM2, MBD4, HNRNPA0, ATP1B1, BAG1, ARCN1, TFRC, RPS9, UQCRC1, TSLIG3A, SHMT2, FAM50A, RPL35, EME1, ESRP2, CPT1A, RPN2, CDK13, H1-3, TKT, PRKCSH, DARS1, SPTBN1, LARP1, ALDH1A3, ILF3, LANCL1, EPS8L1, BBX, MOV10, VCL, STAU2, RPS6, PPP1CA, SEPTIN8, VARS1, DAP3, TUBB4B, ST13, ANGPTL4, TRIM56, DDX18, HNRNPH1, DDX3X, SERPINB6, HNRNPD, EEF1D, NOP53, POLDIP3, KRT9, TSR1, KARS1, RPS8, IGF2BP2, ZNF579, CCT5, DDX56, H1-10, LUC7L3, THAP11, DGKZ, CCNK, HK1, HSP90B1, ACTA2, GPI, DNAJA1, RBMX, GSK3B, CAPRIN1, HTT, ABCA12, CKMT2, CCDC9B, SHB, PCBP1, CCDC124, NUCLEOLIN, GAPDH, PURB, DDX10, PRDM10, EIF3A, PKP3, RECQL4, FAM120A, MAGED2, DDX42, MARCKS, PELP1, IARS1, FMR1, REPIN1, BOP1, LMNB1, SDAD1, PLEKHA7, KRT78, KRT18, ZNF768, ANXA1, DHX30, DHCR24, ALDH7A1, CCT6B, CALR, NUSAP1, PATZ1, PSMA6, TUBB, YWHAQ, TECR, SLC44A2, CEBPZ, PGD, MVP, GOT2, CDH1, HEATR3, XPO1, BMS1, KRT10, DSP, SFPQ, TRIM25, UBASH3B, GDI2, MARCKSL1, AP2A1, MYO1C, CDC37, DDX6, PA2G4, ETF1, TUBA1A, DDX49, CAST, ATAD3B, EIF3B, RTN4, ATIC, CASP14, API5, SPRR1B, EZR, RPL17, G3BP1, EIF3CL, SRP72, YARS1, KIFC1, MCM5, HNRNPAB, TAF6L, MCM3, MOGS, ATP1A1, PARS2, SLC3A2, NSA2, ANXA2, EEF1G, WDR76, MAP3K20, HSPA5, EIF5, AGO1, ANKFY1, OBSL1, HDLBP, DUT, HARS1, PICALM, DNAJC9, MPHOSPH10, GGCT, PLS3, H1-0, ATP5F1B, SND1, RUVBL1, PCCA, CCT6A, SNRNP70, G3BP2, KRT1, CHTOP, DCD, ZC3H18, SF3B3, XRN2, GART, MKI67, ESRP1, KIF5B, ZXDC, RIOX1, UBTF, ZNF771, GTPBP1, FAM111B, LANCL2, HSPA4, CTSD, HNRNPA1, CDSN, PPP2R1A, DDX31, FABP5, NOL7, HNRNPF, MEPCE, RPL18, CAP1, SEPTIN9, CDK11B, COPG1, GTF2I, HNRNPR, HNRNPA3, PEG10, PGM2, SCYL1, EIF3G, DDX5, RPLP0, LUC7L2, DAB2IP, EGFR, SRSF6, RACK1, CCT3, GARS1, KRT2, SPICE1, TOMM70, AARS1, KIF18A, GTPBP4, HYOU1, PARP1, UTP18, NSUN2, SPTY2D1, NUMB, ISYNA1, JUP, ALDOC, SERPINB12, PRRC2A, MTREX, S100A8, ZNF512, HSPA9, PCGF2, DDX47, TOP1, BAIAP2, RRP15, KRT15, NOM1, MTHFD1, YWHAH, DDX54, ABCF1, SENP3, AHNAK, LSM14A, ALCAM, HNRNPA2B1, GANAB, ACADVL, CSTA, GAR1, IQGAP1, RNH1, G6PD, PTBP1, DDX27, MAPK3, POM121, WDR1, ABCF2, NIFK, STARD13, ENO1, EIF2A, AP2B1, HRNR, NARS1, KEAP1, DSC3, PRMT5, VASP, QARS1, IGF2BP3, MARK2, UPF3B, DDX52, PKP2, KRT4, HNRNPH2, PDIA3, RRP1B, RSL1D1, FARSB, GTF3C2, KPNB1, SERBP1, MARS1, UBAP2L, HNRNPK, GLUD1, THADA, ALDH1A1, BRIX1, SULF2, RPL14, TRAP1, WDR18, STAT1, KRT6A, STAU1, BUB3, RBBP4, KPNA2, RPL19, ARHGAP21, EIF3D, CTNND1, HSPH1, ASPH, RCC2, MDH1, HADHA, NTN4, PDIA6, OSBP2, SRRM1, FAM111A, ARHGEF2, HSPB1, CCDC86, BLMH, NACA, CBX4, SDHA, ESCO2, PRR11, DDX24, RBM28, HSPA1B, CAT, CBS, DDX21, LAMP1, PABPC1, AHR, NOL12, WARS1, KIAA1958

Column: 13046_2025_3282_MOESM5_ESM.xlsx-ss-m6A-Description
Genes (903): RPS23, MPHOSPH10, CCDC137, RBBP4, TECR, RTRAF, RBM45, ATP5F1B, GNL3L, RARS1, RSL1D1, KRT6B, HSP90B1, HNRNPL, DSG1, AZGP1, ATP5PO, DDX5, PCGF2, PFKP, CC2D1A, XPOT, TFAM, RAN, UTP18, ZNF800, POP1, CRISPLD2, ABCE1, HNRNPA0, RPF1, G6PD, CAVIN1, PCMT1, GSK3B, ZNF93, SCYL1, HSPA8, RPL15, HNRNPD, EEFSEC, POM121, DNM2, SETSIP, AGO1, SACS, GAR1, STAU1, MRPL3, ZXDC, PUF60, H1-10, IQCB1, EZR, ZNF770, RPL8, HSPA5, PSMC3, SLC25A3, HNRNPA3, EIF2AK2, HNRNPM, KIF2A, CTSD, SLC44A2, RPL6, PDIA3, CSE1L, CASP14, UTP15, OLA1, VCP, RPL7A, YWHAZ, TRIM28, RNMT, AGFG1, RPL29, CUL1, STRBP, SRPK2, KRT8, EIF2A, CAPRIN1, ANXA1, HBS1L, SLX1A, RPL24, PRC1, CORO1B, ASCC2, S100A8, WDR76, DDX46, KRT6A, EGFR, XRCC5, PLBD2, LRRC59, APEH, LARP1, HEATR3, HRNR, RPL36A, ZCCHC8, ZNF526, RAB12, FABP5, PLK1, DDX19B, MKI67, SOSTDC1, SNRPB, ALB, STAU2, CSDE1, PIP, PPP3CB, EML3, TUFM, ALDOA, HSPA1B, NONO, NIFK, PRPF6, REPIN1, ZNF787, GTSE1, JUP, MTCL1, TCP1, HNRNPUL1, RBFOX1, CDK11B, RPS3A, DNAJB1, HSPD1, PKP2, RTN4, PTBP1, RPL19, HARS1, UBASH3B, RRP7A, SEPTIN7, SHMT2, DDX52, ESCO2, GNL3, MAST4, NOL6, PRP4K, H4C1, HNRNPUL2, RBM25, SFPQ, DDB1, LYAR, ANXA5, PARP1, RACK1, EIF3CL, SULF2, TRIM25, ARCN1, ZNF398, OAS3, ZBTB21, PABPC1, EME1, CEBPZ, KRT14, DSC3, CMSS1, MCCC1, RSBN1L, RFC4, NUFIP2, RPSA, SPATS2, FARSB, BAIAP2, TUBB4B, DDX10, PKM, TYK2, EIF2S2, UPF3B, EIF4G2, EEF1A1, TXLNA, CSTA, RIOX1, CCAR2, CUL4A, ABCF2, SSB, RRP12, H1-5, TIMP3, ASNS, TPI1, THAP4, RPL13, FLG2, DAP3, CCSER1, STRAP, NEDD8, ILF3, ZNF512, FBL, SENP5, NPM1, PPP1CA, SART3, POLRMT, CALR, MUS81, CRBN, PHLDB3, CPNE2, NTN4, IGF2BP1, RPL10A, HSPA4, CAPN1, APOBEC3B, CAST, QARS1, SEPTIN10, NAMPT, SIRT7, MARCKS, HADHB, ARHGEF2, SEPTIN8, RPL27A, GANAB, RSBN1, CEP78, FAM120C, HSPH1, MCM10, MYH14, CARS1, KRT78, ZNF674, FBXL6, ABT1, CHPF, SHLD2, HNRNPK, FAM50A, HNRNPAB, BUB3, RPL23, RFC1, ARG1, P4HB, TIMM44, GPATCH4, DLD, PHGDH, DAXX, KHDRBS1, LARS1, RPL14, NACA, TSR1, BBX, HBZ, DHCR24, RDX, CTNND1, ETF1, RPL10, LSM14B, HNRNPF, CKAP2, FLNC, CBX4, RHBDF1, KRT18, KPRP, SLC1A5, ACADVL, DDX42, ZNF768, CTPS1, PABPC4, NOM1, YTHDC1, DDX50, MARS1, ILF2, KPNA2, SUGP2, ACSL3, HSP90AB1, SERBP1, NSUN5, THRAP3, KIF20A, FAM120A, PLOD1, DDX6, PELP1, ESRP1, TSPYL5, BMS1, XRCC1, POLDIP3, HTT, CCT2, RPL7, HMMR, TGM3, KNOP1, LMNB1, CCN1, ACTR3, SND1, CKMT1A, KRT10, AP2A1, GAPDH, SSRP1, MYLK, RPLP0, SNRNP70, TRIM56, ASXL1, KRI1, PICALM, PGD, SF3B2, AFG3L2, RPL18, GART, COPB2, EIF2B5, ABCF1, HSPB1, MRPS22, HJURP, XRCC6, VARS1, ECHDC1, MCAT, HP1BP3, PUSL1, LAMP1, NOL12, DDX41, PHC2, AIFM1, RBM14, RPS6, AP2B1, CBX6, RTCB, SEPTIN6, TSLIG3A, SPTY2D1, RPL9, DYNC1I2, EPB41L5, PAK1IP1, CDC5L, UFM1, RFC2, PLCD3, BCLAF1, OAT, NSUN2, ZNF729, STT3B, UTP3, NHSL3, BLMH, ECM1, ZNF830, FAM111A, MAP3K20, THAP11, HSD17B10, TBL2, SRSF1, LMNB2, CCT8, KRT77, MYO1C, PDLIM7, LIG4, RPL5, HK1, RPP30, SMC2, RRP36, EIF3B, NAT10, VASP, KRT1, ECT2, MRPL16, ZC3H18, DDX24, USP39, MYBBP1A, GRSF1, IPO4, DDX31, PCNA, DHX9, LAS1L, FMR1, BRIX1, EPRS1, DNAJC10, ARPC2, SLC25A5, DSC1, CHEK1, SRSF2, TUBB, MTA1, G3BP1, PHC3, NOP2, SRRM2, DCAF13, DHX30, MEPCE, RMP64, RPS2, YTHDF1, FTSJ3, TENT2, ATP6V1B1, OBSL1, CCDC124, TOMM70, SRP72, ANXA2, CDSN, HSP90AA1, MRPS27, PGK1, MCM5, ZNF746, RING1, ZNF638, CSNK1D, AHR, CCT6A, ASPH, TRMT2A, EIF2S1, CCT7, SARS1, NIPSNAP2, MARK2, RBM12, TRMT10C, ATP2A2, RCL1, CKAP2L, RPS5, PURA, CS, ZNF622, CPA4, HNRNPA2B1, KLC2, KIF5B, ZC3HAV1, PRMT5, SLC3A2, ZFP91, FARP2, SACM1L, ERAP1, CREBRF, BYSL, RCC2, ATAD3A, RBMXL1, EEF1D, EIF3D, LRPPRC, ARGLU1, ATP5F1A, MOV10, EBNA1BP2, ANXA8, KRT80, MVP, TAF6L, ESRP2, TENT4A, SURF6, RBM42, ZSCAN25, ZC3H15, ZBTB5, RPF2, NARS1, HNRNPA1, CNBP, CEP131, ALYREF, PGAM5, DKC1, RPL31, NOL7, RPL23A, COPG1, RPL26, GTF2I, PGM2, NUCLEOLIN, RPL3, RPS7, ACTB, DHX37, DDX18, KRT5, GRB7, DNAJA1, YBX3, NOL9, MRM3, PYGB, RRP1, ZNF316, KRT4, MTDH, STIP1, DARS1, SF3B3, RTKN, DDX56, GRWD1, SRRM1, MAPK1, COL4A2, U2AF2, KIF1C, RPS13, H1-3, KRT19, VAPA, STAT1, KRT2, MRPS15, WDR6, HSPA9, EFTUD2, ALDH1A3, KRT9, YWHAH, ZNF814, RBM15, YWHAE, PCBP1, PNPLA6, KRT17, AHCY, TRIM34, EEF2, YWHAQ, SDAD1, KEAP1, ALDOC, HNRNPH1, YTHDF2, EEF1G, RBM28, UPF1, PATZ1, PARS2, NOP58, CCZ1B, EIF4A3, MRPS7, ISYNA1, SRP68, FXR2, GTPBP1, AHNAK, LUC7L2, SDHA, DNAJA2, EIF4B, FYTTD1, SLC25A12, HNRNPH3, SLTM, PC, DEK, DDX54, PEG10, SPIRE1, MRPL15, H1-0, MDH1, GSTK1, INO80B, EIF2S3, KIF18A, PLEKHA7, FTSJ1, CPT1A, PPAN, CCNK, RPS4X, WDR18, ZNF276, PWP1, PPP2R1A, SPATS2L, SH3RF2, RBMX, MYO1B, NUFIP1, COX20, TOP1, SRSF5, PA2G4, RPL17, GNL2, ATP5F1C, MTPAP, EIF5, PKN2, PABPN1, LRRC47, SEPTIN2, PRPF19, GPI, PRSS1, IFRD2, EIF4A1, PRKCI, SUCLG1, FEN1, PURB, IGF2BP3, RPN1, AKR1A1, NOP53, PRPF31, DDX47, RPS3, UBA1, SF3A1, EHD4, SERPINB12, C1orf167, PES1, GTF3C3, PDIA4, LANCL2, S100A7, SARNP, TRIM29, MDH2, PLEKHA4, DDX49, HID1, MBD4, G3BP2, TALDO1, ADAR, FRG1, APEX1, TDRD3, MTREX, NXF1, FARSA, ACO2, KPNB1, PKP4, ATXN2L, CCT3, NAP1L1, RECQL4, NOP16, FXR1, CCDC59, SQOR, RPL4, CUL4B, CANX, LARP4, HSPA12B, NKRF, PPP1R13L, RPL13A, SRSF9, CCT5, RBM39, KARS1, IGFBP3, ZNHIT6, DIMT1, ACTA2, HSD17B4, SRPK1, RRP1B, PRRC2A, RPUSD4, NUSAP1, KLF5, FAM161A, CEPT1, IDH2, RPS14, GSN, GTF3C2, TUBA1A, ZNF579, SERPINH1, TFRC, TMPO, MELK, RBM15B, DNAJC21, CAT, HSD17B12, TOP3B, ZKSCAN1, BAG1, SENP3, VN1R5, YTHDF3, PRDX1, PHF6, DSP, PHF2, DDX1, TAF15, VCL, NOP56, SRBD1, RPL18A, TUBA1B, KRT16, MAPK6, EXOSC10, HMGB2, IGHMBP2, CACYBP, GTF3C4, DCD, ZNF574, RPL21, DGKZ, SRSF7, HARS2, SP110, LARP4B, H2BC12, MAP7, THAP12, ENO1, PSMB2, SART1, NUMB, CDC20, ALDH1A1, LDHA, YBX1, DDX21, DRG1, NSA2, SPICE1, IMPDH2, RAVER1, DHX15, DHX36, RPL7L1, GLUD1, LTF, DDX39B, GTPBP4, MCM7, PRKCSH, API5, DNAJC9, SEPTIN9, DUSP11, LYZ, MCM4, FBXO33, USP10, KIFC1, YWHAB, SYNCRIP, TKT, LGALS7, SEPTIN11, CCDC86, PKP3, GARS1, MOGS, KRT73, RNH1, MAP7D3, ZNF777, HNRNPH2, SKI, MTHFSD, NUMA1, TARS1, HMGB1, RPL35, CPSF7, DDX28, TMA16, CMAS, RRP15, IGF2BP2, VANGL1, LANCL1, H2AC4, SBSN, HADHA, LMNA, PFKL, CCT4, DEPDC1, FAM111B, LSM14A, S100A9, HASPIN, SEC24C, SPRR1B, KRT7, CCNB1, RPS9, CAND1, HNRNPU, EIF3G, DDX27, MTHFD1, ACOX1, ATP1A1, PDIA6, SNIP1, AP1M2, MORF4L2, RPS11, EML4, ZNF281, HNRNPR, MCM3, PDLIM5, EXOSC9, EPB41L4B, MAP7D1, RPS27A, BOP1, ACTR2, ZNF408, UBTF, PTCD3, UTP14A, PCBP2, TTLL4, KPNA6, SRSF6, IMP4, CDC37, LARP7, DDX17, SLC25A6, ZNF771, ZFR, RUVBL2, MRPS34, TEX10, DDX3X, ELAVL1, MAGED2, SLX9, RPS8, KRT15, GOT2, YTHDC2, YARS1, ELOA, PAK4, CAP1, NOP14, XRN2, GSK3A, USP43, CHTOP, MATR3, GON4L, NFX1

Column: 13046_2025_3282_MOESM5_ESM.xlsx-Only_in_ss-m6A-Description
Genes (278): EIF2B5, CDC20, MCM4, KIF2A, YTHDF1, TRMT10C, TXLNA, RFC2, PLBD2, ARPC2, LYAR, MRPL16, SH3RF2, MTPAP, RBM12, ABT1, OAS3, CMSS1, RTKN, SRBD1, ACTR3, H2AC4, SLX1A, MORF4L2, MRPL15, NOP16, MTHFSD, HMGB1, ATP5PO, PRP4K, EEFSEC, MCAT, CPNE2, LTF, FRG1, XPOT, HNRNPL, NUMA1, FARP2, VANGL1, PLCD3, COX20, LGALS7, ZNF814, RPS5, SLC25A3, KIF20A, TFAM, EHD4, DNAJA2, KLC2, ZNF770, RPP30, TMA16, IFRD2, ZNF777, RPL9, ASNS, NOP58, SBSN, KPNA6, AP1M2, SRSF9, DDX46, FYTTD1, NIPSNAP2, DNAJC21, ELAVL1, MTDH, TRMT2A, PSMC3, TBL2, TIMP3, ADAR, SRSF7, UFM1, DEK, DNAJB1, SMC2, ATAD3A, NSUN5, RPL13A, EIF2S1, SRPK1, TENT2, TRIM29, RPS7, NFX1, HSPA12B, LARP4B, CACYBP, DYNC1I2, ZKSCAN1, STRBP, LRRC59, NOP14, RAB12, MYH14, CEPT1, NEDD8, RBM42, FLNC, MRPS15, GTSE1, MAST4, DKC1, RPS11, PDLIM7, AGFG1, GSK3A, PRKCI, MRM3, FTSJ1, TRIM34, ZNF830, RPL31, RPL18A, CEP131, HSD17B10, RBM15B, RSBN1L, SARNP, ZNF800, FEN1, NUFIP2, RPL23A, YTHDF2, TENT4A, VAPA, EML4, SLC25A12, SACS, GSTK1, APEH, YWHAE, CSNK1D, LARP4, IGHMBP2, DUSP11, CRISPLD2, ATP5F1C, PUF60, RBM45, CNBP, RPSA, RPL7L1, EIF4B, SRP68, TAF15, ZNF93, FBXO33, ERAP1, LARP7, TIMM44, NOL6, ZNF746, MAPK1, NAMPT, CARS1, GNL3L, SHLD2, RPS13, IPO4, IQCB1, RPF1, ECM1, PHF2, CUL1, SERPINH1, ZNF281, CREBRF, CCNB1, ZNF276, GRB7, NAP1L1, ECHDC1, DEPDC1, FAM120C, ASXL1, RNMT, RPS23, HARS2, SLX9, SF3A1, PUSL1, RFC4, ZNF408, TTLL4, ZBTB5, SUCLG1, EXOSC9, SACM1L, MRPS7, YWHAB, CMAS, RHBDF1, KLF5, FARSA, PLEKHA4, RPL21, PKP4, RUVBL2, PGAM5, LIG4, HASPIN, MYO1B, MTA1, C1orf167, CUL4B, MCM10, DRG1, ASCC2, ZCCHC8, CHEK1, RPL15, H2BC12, PPP3CB, HMGB2, YTHDF3, ZC3H15, CCZ1B, SLC25A6, RPF2, RBMXL1, ZNF729, GTF3C4, CPA4, RPL29, MYLK, SIRT7, RAN, GON4L, SETSIP, UTP15, RBM25, COL4A2, SOSTDC1, SKI, GTF3C3, FAM161A, SNIP1, CCSER1, MAPK6, SPIRE1, SLC1A5, VN1R5, LMNB2, TSPYL5, KNOP1, SPATS2L, SRSF1, HSD17B12, DLD, MTCL1, CCN1, ARGLU1, MRPS27, ZNF622, RPUSD4, RRP36, PSMB2, ZNHIT6, GPATCH4, PRPF6, EIF2S2, CKMT1A, PCBP2, ZNF674, AKR1A1, HBS1L, RPS14, DDX19B, MRPS34, SRSF2, BYSL, RBFOX1, RTRAF, CHPF
